Source: Rummagene, which extracts columns of genes from supplementary tables. Genes are given as human symbols even where the study used another organism, and not in the table's order.

Genes (11): ARL15, BLTP3A, FTO, GCKR, GRB14, HIP1, LYPLAL1, PDGFC, PEPD, RSPO3, TCF7L2
Column: db160470.nxml--Gene
Caption: = 6.51 × 10−14 in FHS, but these findings were not replicated in RS (**Table 4**)  Transcriptomic associations with fasting insulin levels for genes identified in GWAS of fasting insulintTCF7L2ARL15UHRF1BP1PDGFCLYPLAL1FTOGRB14PEPDRSPO3HIP1GCKR

Paper: PMC5127245
